Paper: PMC3949416
Gene lists read by software from the paper's tables and supplementary files (Rummagene). Names were converted to human gene symbols, whatever the organism studied; row order is not kept.

Column: elife02313s002.docx-0-Gene
Caption: Grand Island, NY. GAPDH was used as an internal reference gene for normalization. See **Supplementary file 2**  List of primers used for qRT-PCR, ChIP, PAT-ChIP and bisulfite sequencing.DOI: http://dx.doi.org/10.7554/eLife.02313.034
Genes (66): EFHD1, THBS2, TMEFF2, DICER1, SPON1, SFRP2, ZNF304, DNMT3A, SLC17A6, CDKN2A, BNIP3, NDNF, PENK, AOX1, UCHL1, SFRP1, THBS1, GCLC, CACNA1G, IRF8, SNORC, ZSCAN18, COL4A2, EDIL3, STOX2, EFHB, CDO1, HAND1, GSDME, IGFBP3, LRP2, CDX1, ALX4, ID4, ELMO1, SLC30A10, IGFBP7, USP28, KRAS, CIDEB, SEPTIN9, CRABP1, UBE2G2, NEUROG1, OVOL1, JUN, FBN2, LOX, THBD, SETDB1, EFEMP1, TSPYL5, VIM, PPP1R14A, F11R, SOCS1, CLDN23, DNMT3B, TOLLIP, PRKD1, CHFR, DNMT1, RASSF2, ABTB2, ADAMTS1, PPP1R3C
